Paper: PMC10870454 (part 1 of 5)
Source: Rummagene, which extracts columns of genes from supplementary tables. Genes are given as human symbols even where the study used another organism, and not in the table's order.

Column: 12974_2024_3037_MOESM3_ESM.xlsx-Average_expression_798_genes-Unnamed_0
Genes (791): TMEM154, TGFBR1, PIM1, MS4A6A, PLD1, LTC4S, SAMD9L, SLC29A3, IGFLR1, C5AR1, NCF4, FMNL3, MS4A14, TAGAP, MKNK1, HPS3, SLC8B1, ARID5A, ZMYND15, IKZF1, RAB20, NFATC2, LAT2, CLIC1, TNFSF10, VAV1, TMC6, CCL3, MYO1G, ANKRD44, C1QB, TNFRSF10B, TRIM38, IL15RA, ARHGEF1, CD300LB, SLC1A5, CD80, SERPINF2, SORL1, APBB1IP, SIGLEC7, FHOD1, VENTX, ACCS, DAB2, FERMT3, CD40, TSPO, CFD, P2RY13, NUMB, S100A9, WNT5A, PALD1, SIRPB2, GIMAP5, CD93, ZNF460, NAGA, RAB38, ZFHX3, PLA2G7, ZC3H12D, BHLHE41, LIPC, ZNF85, ZFP36L2, CCR5, GYPC, HAAO, M1AP, ARHGAP15, PRDM1, PSTPIP1, SH3TC1, NLRC4, H2BC9, DOCK11, SLC40A1, RHOH, S100Z, RHBDF2, MLKL, P3H2, HLX, TYROBP, CYBB, CTSB, PPP1R18, FCGRT, DDOST, KCTD12, ERP27, OLR1, ACSM5, TGFB1, OAS2, LILRA1, TOR4A, CXCL8, P2RX1, SERPINB1, H2AC8, GIMAP2, LRRC25, INPP5D, ADAM28, VAMP8, SLC11A1, TIFA, IL13RA1, ASGR2, NFKBID, FES, LCP1, DZIP1L, RBM47, LPCAT2, TLR1, SP100, CMTM7, CCRL2, KLHL6, DEF6, BTAF1, SSR1, GLIPR1, C2, ARHGAP4, CYP2S1, SIGLEC14, NINJ1, TEP1, FOLR2, FPR1, PLBD1, B2M, PPP1R15A, PRICKLE3, UNC13D, FAM177B, HPGDS, ABCA1, TREML1, CASP1, LAPTM5, ENG, RUNX1, TNFRSF1B, CH25H, CNTRL, TFEC, ANKRD22, CHEK2, BTG2, SYTL3, SLC15A3, NLRP3, RGS2, STAT5A, SYK, HAVCR1, FCGR2A, UNC93B1, PROCR, TIPE2, S100A8, CREB3L2, CIMAP1B, LY75, LILRB2, AOAH, TREM1, CD274, GNA15, CARD16, GBGT1, CLN5, EBI3, RAB39A, TGFBR2, PLSCR1, PLAUR, RAB32, TRIM21, HSPA6, ITGAL, PIEZO1, ADGRG5, LTB4R, CNPY3, CIITA, C1QA, TNFAIP8, CD4, PARP15, IL1RAP, KCNE3, TNFSF8, CARD8, FGD2, CCDC88B, USP6NL, OXER1, PLAC8, SELPLG, CD300A, TTC7A, KCNN4, NUAK2, STAB1, SELL, ADAT2, TRIM22, RNF166, BTN2A2, GHRL, KCNK6, N4BP2, PTGER4, PARP9, SCAMP2, FANCD2, CMKLR1, CLEC7A, M6PR, ZC3H12A, CYTL1, TRABD, RNF135, ADAMTSL4, BMP2K, CTSH, LHFPL2, AIF1, FOS, MAF, MCM5, LPAR2, CEACAM1, TNFAIP2, ARHGAP30, RNASE2, SLC2A9, PRKCD, PLCG2, SH2B3, PLXDC2, ST14, SIRPB1, ST8SIA4, CYBA, GIMAP1, CORO1A, CYFIP1, CARD9, ZNF660, NOD1, ARAP1, HHEX, DLEC1, DTX2, CACNA2D4, NPC2, APOBR, ITPRIP, SCO2, IL1B, IRAG2, CMTM6, EFNA4, CFLAR, PIK3AP1, C5AR2, H3C10, RPN2, IL10, AKR1B1, TMIGD3, SHMT1, CEACAM21, GIMAP4, TMEM156, MS4A7, GIMAP8, RUNX2, CTSC, ARHGAP24, CSF1R, GPR160, PTPN7, HK2, SLC25A19, ENTPD1, ITGA5, PRKD3, TBXAS1, CD300C, LILRA6, CLCN5, SP110, CASS4, FPR3, GPR183, OSM, SUSD3, ELF1, LY96, STAG3, IKBIP, MX2, CYB5R4, OLFML3, LRRK1, GAB3, SIGLEC11, HCLS1, RUMY2, APOBEC3G, TMEM106A, FGD3, RNASET2, IL2RG, EFCAB13, HSPA1B, LILRA2, TTF2, HAVCR2, COMMD10, KYNU, CISH, GPN3, MGAT4A, CASP8, NMI, CDCP1, IRF8, NRROS, IFI30, RYR1, CCL4L2, SOAT1, GAL3ST4, CEACAM4, PLD4, CD180, MYOF, LOXL3, SPINT1, CXCR4, DISP1, CD53, FXYD5, HMOX1, TMEM255B, DSE, CCL20, IER3, FGR, ALPK1, CTSD, DHRS9, COLGALT1, PPP1R3B, BCL2A1, TNFAIP3, TNFRSF12A, BACH1, ELF4, CLEC17A, TGFBI, LTBR, IGSF6, LY86, GPR132, RPA4, NCKAP1L, PARP14, REL, LYN, SNX20, MAML3, LILRB1, SAMD9, TMEM150B, NFKBIZ, APOC1, ABHD15, IL1A, NLRC5, CSTA, CLDN7, MSR1, FCGR2B, TLR10, MAP4K1, WDFY4, ZNF124, TMEM119, IL18BP, H4C5, GPSM3, LGALS9, ZNF90, CLEC5A, ZNF816, CAPG, C3AR1, DENND1C, PATL2, ABCC4, ARHGAP6, GNG5, CD226, APOC2, STEAP3, CEBPA, OAS1, DPEP2, CXCL16, IFI16, SLAMF8, PDCD1LG2, DSC2, SNAI3, SFXN2, GMFG, PIK3CG, PLCB2, APOBEC3F, DENND3, FGL2, SPPL2A, CD33, CSF2RB, STING1, BTK, APOBEC3C, TNFRSF10A, PTAFR, C3, SLC16A5, RIN3, MYD88, CX3CR1, GSDMD, SPTLC3, SERPINB9, TNFRSF10D, PGM5, TM6SF1, ATP11C, KCNJ5, HK3, LMNTD2, RGS18, PARP8, PLA2G4A, MS4A4A, ANG, CAPNS2, S100A11, RCSD1, UCP2, H2AC11, SLCO2B1, ALDH3B1, ITPR2, CD1D, PIK3R5, MAP3K8, REEP4, PLB1, CD14, LCP2, TMEM176B, ST6GAL1, WAS, SYT6, SPN, PLEK, ACP3, FUOM, ITGB3, MFNG, SSH2, ADGRE2, LPAR6, JAK3, ERAP2, GNB4, MRC1, VSIG4, ARHGAP27, IRF5, PLK3, PARP4, TYMP, TRIM34, BMF, OLFML2B, TLR7, GCNT2, FLI1, EPSTI1, SP140, HPSE, C16orf54, CD68, SCIN, MAFB, CD74, ABCB4, LPAR5, GPR84, GPRIN3, TNFSF13B, EMB, DOK3, COL8A2, MILR1, CARD11, SIGLEC10, SAMSN1, TSPAN14, PRAM1, SUSD6, TLR2, SLC7A7, HACD4, KCNQ1, PYGL, ZFP36L1, CD58, CLEC2D, RGS10, P2RX4, LYL1, TMEM52B, DUSP1, ALOX5AP, ADRB2, MYO9B, STXBP2, GIMAP6, SKIL, IRF7, TLR8, ITPRIPL2, MSH5, CSF2RA, ADAP2, TCIRG1, BCO2, ADPRH, BIN2, STARD5, MTHFD2, DERL3, TRIM5, IL17RA, TREM2, MYC, IRAK3, BATF3, PDPN, FCGBP, SUCNR1, CD163, ARHGDIB, C1QC, ARHGAP22, RIPK3, BTBD19, ADORA3, TBX19, RGS16, SLC16A3, MPEG1, GAA, HSPA1A, HFE, THEMIS2, PTPRC, GMIP, ITGAM, ITGB7, AKNA, B4GALT1, IL4I1, NAIP, SH3BP2, DAPP1, SLA, DOK1, MRC2, EIF4EBP1, IL4R, ZNF100, NFAM1, TMC8, CARD6, TMEM176A, P2RY6, GAPT, IKBKE, SCIMP, TRAF3IP3, ATG16L2, MAN2B1, TLR3, NCF2, DENND2D, CKLF, ARRDC5, AXL, NAT1, SMAGP, SHKBP1, ARHGAP25, ITGAX, LGALS9C, RCN3, BNC2, LYZ, SLC17A9, PTGS1, CASP10, DOCK8, IL6R, LSP1, PSME1, ADPGK, ARHGAP9, RASGRP4, RREB1, LILRB4, GPR65, CD86, DHRS7, FAM111A, DDX60L, RNF122, ATP8B4, NABP1, ARPC1B, IL10RA, MICB, SRGAP2, MERTK, PSMB9, LAIR1, TLR5, CD302, PCED1B, TMEM86A, SLFN11, CD84, PYCARD, CPVL, NHLRC2, SLC9A9, PRRG4, RGS19, SPI1, B3GNT5, SOCS6, TNF, F13A1, TMEM71, IL18, SPP1, TNFRSF10C, FBP1, SASH3, ITGB2, RGL3, BST2, NFATC1, FCGR3B, SUMO4, MYBPH, TNFRSF1A, SFT2D2, CYSLTR1, MMP14, ADCY7, MYO1F, SYNGR2, STX11, RGS1, UBA7, IRF1, RNF213, CCL4, SERPINA1, OSCAR, NPL, CCL8, CMTM3, PTCRA, SIPA1, MNDA, CD300LF, CSF3R, CPED1, FPR2, IL12RB1, SAT1, MFSD1, RASAL3, MMP2, SPNS3, BLNK, RPGRIP1, GPR34, PTPN6, PTPRJ, PTGIR, EML4, CD37, PLAU, ZFP36, FCER1G, FCGR1A, LAP3, DISC1, TLR6, CYTH4, COQ2, FCGR3A, IFNGR1, SGK1, ALOX5, GNGT2, MIS18BP1, LPXN, PIK3R6, RNASE6, KCNMB1, HCST, CLEC2B, RAC2, IL16, BATF, TMEM236, PAG1, RNFT1, CABP4, FCAR, CLEC4A, SOWAHD, ZNF217, EVI2B, STK10, CCR1, LST1, SRGAP2B, HCK, CTSS, A2M, ABI3, GRN, ARID3A, PILRA, PSTPIP2, DOCK2, TPP1, TRPV2, SP140L, SRGN, FRRS1, SIGLEC9, CYTIP, NCF1, ICAM1, SLC37A2, HAMP, SFMBT2, CTTNBP2NL, EGR1, SLC2A5, FFAR4, IL1RN, SIGLEC5, APOC4, POU2F2, FOSB, CASP4, PARVG

Column: 12974_2024_3037_MOESM4_ESM.xlsx-2D_DEGs_per_cluster-Unnamed_0
Genes (794): DNAJB1, LGALS3, C2, PARP14, QSOX1, PSTPIP2, SLC12A7, AFF4, CST3, NDUFV2, JUNB, UGP2, CCL3, PRDX1, RELCH, RGL1, RRP12, CRIP1, DTX3L, TMEM150B, GAS6, NABP1, NLK, CSTB, NQO1, PHACTR1, TRA2B, FNDC3B, APAF1, LIMK1, TOB1, ARHGAP15, CTSD, CBS, GLA, DUSP1, STX7, MERTK, MAFG, BTBD19, MLLT1, CHMP1B, YBX1, VPS53, UBE2J1, DNMT3A, DDX3Y, PSAP, ABHD17A, KDM5D, DNMT1, ZNF516, SLC31A1, MAFK, TNRC18, LENG8, TMEM175, G0S2, FUS, ZFP36, CHST11, SENP3, ACTB, NT5C2, VPS8, P2RY8, STX5, IRF8, CDC42SE1, SPARC, CIRSR, USP32, MYLIP, KDM5C, S100A9, STX16, ABCC5, CCNL2, SOD2, VAC14, MAP1LC3B, NFIL3, SKI, WIPF1, CCNQ, SELENOK, TFRC, DUSP22, AMDHD2, PMP22, SLC29A3, ARHGEF1, KCTD7, ID2, PLK3, PLD3, CHID1, SGK3, FGD2, IL18BP, MMP2, HMOX1, SIGLEC1, LSP1, ARHGAP4, BLOC1S6, IER3, MLKL, POLR2A, RUNX1, MAF, IQCN, BIRC7, RREB1, DDX60L, SLC38A7, FAM53C, EPHX1, ACAP3, PNP, SVIL, KLF10, SERPINA1, VPS35L, RBP1, RAB32, SLC28A3, SLC25A24, NKTR, CCL4, CFD, PTPRE, PYGL, MIDN, ARHGAP25, TEC, CYTH1, CD109, JUN, ATP6V1A, ARHGEF10L, IFI44, CREBZF, RGS2, B4GALT5, DAGLB, GAK, RCN3, LILRB5, AEN, CIITA, NPHP3, FSCN1, ITGAX, COL6A2, TP53INP2, MX1, IFIT1, SLC5A3, SDCCAG8, EPS15, CEPT1, EPC2, LRP1, NOTCH2, BCL2L2, CELF1, IL3RA, USF2, CEBPB, PHYKPL, SAFB2, NRP2, G6PD, ANXA2, MEPCE, HBP1, EEPD1, TMC8, TRIM22, FUCA1, OSBPL8, PPDPF, FTL, CITED2, ADCY7, PLK2, PLTP, WDR6, WDR74, BTG1, C1S, SCRIB, QPRT, LTA4H, HES1, CXCR4, DNAJC5, PLAUR, CHKA, APBB3, PBX3, SERTAD1, INTS6, DDX46, CCRL2, MOAP1, CTNS, IKBKG, ZRANB2, WASHC2A, CHI3L1, CD55, SNX29, MIDEAS, RBM5, NOTCH2NLC, PRMT9, SF3B1, GZF1, INSIG1, PDGFB, FMN1, OAZ2, VIM, APOE, AGTPBP1, PRDM1, ANXA11, SRD5A3, NAMPT, ABCA1, CD163L1, TRPS1, SLC36A1, MKNK1, GGA1, HSPA8, EMILIN2, GDF15, MAP3K8, PARP9, HSF4, MARCKS, IFIH1, PARP10, STING1, HEBP1, TMEM106A, PPP1R15A, ZBED1, KLF4, MAPK1, SCO2, CYP27A1, IL4I1, RENBP, CTSH, SPIN1, TMED4, MCOLN1, LUC7L3, COG4, NADK, MOV10, ANTXR2, SGSH, TCIRG1, TNFRSF14, CIMAP1B, NAGK, PPP1R15B, PER1, RBM39, WHRN, BLNK, TMX4, NFKBID, S100A11, CXCL5, OSCAR, IFI44L, SPG7, UBTF, PLEC, MYADM, DENND3, PHLDA1, EXOC3, SLC38A2, DCSTAMP, IKBKE, MDM4, CD9, GNAQ, DPP4, MREG, SEMA4A, LRPAP1, TSPAN33, SYNRG, NR4A2, CD93, FNBP1, H3-3A, GM2A, SRGN, MPHOSPH6, IER5, SGK1, CD300LF, CD200R1, ITPKB, CXCL2, CORO1C, NISCH, FOS, MCL1, BTG2, WSB1, ARFGAP2, TNFSF9, OAS3, SPN, ACTN4, TRAPPC9, GAA, CAPG, DEF6, LYZ, FES, HBEGF, MINK1, NUCB1, TBC1D14, CRIM1, CD46, PKM, MXD1, MBD2, VPS4B, ARMCX1, BHLHE40, RNF135, TNF, SLC38A6, ACAA1, P2RY11, SKIL, LIPA, TGIF1, ATF3, RBM14, DENND4B, NAGPA, CD52, ELAC2, FLNA, NFX1, DDX3X, CREB5, ZBTB10, IFIT3, C1orf21, PLSCR1, ATF6, PCK2, XAF1, STAB1, PIK3R6, IL1B, RASSF4, LUC7L, RABGAP1L, ADM, DUSP11, AMBRA1, STOM, PLCB2, ACOT7, ADAP1, CD83, IRS2, RAB18, TMEM138, TNK2, SETDB2, C2CD2L, POLR2J3, UAP1L1, NCF4, IFFO1, CDKN1A, NXF1, UBR4, NR1H3, CSF1, FTH1, PNPLA6, OAS2, ANKRD12, FGR, INPP5B, LRCH4, CXCL8, FN1, BOD1L1, IRGQ, STAT6, EHMT1, CD163, BCL2L1, FASN, TRPM2, HOMER3, DOCK5, SLTM, MAFF, LGALS8, EGR3, CDK5RAP3, RSAD2, GPR183, ANKRD13D, ABCC1, SRA1, LY96, CORO1A, IGFBP4, PNISR, ALDH16A1, ZNF589, POLG2, CNDP2, CGAS, THBD, MMP19, ETF1, PCSK6, KDM6B, MYO18A, SKAP2, SOCS3, ATP6V1B2, VPS13B, RBM6, KDM2B, CD63, DHCR24, ZNF580, CARD8, TRIP6, HSD3B7, UPP1, TNIK, LITAF, FGD3, DNM1, MEF2D, APOBR, PRSS36, NEMF, GIT2, CTSL, UBC, RCAN1, BCAP31, TRAM1, SREBF1, HES4, CH25H, WNK1, ZSWIM8, MYO15B, LFNG, C12orf57, SMPDL3A, DNAJA4, ARHGAP26, NAA10, DCAF8, SAFB, ATP13A1, DMXL2, MPDU1, ATP6AP1, LAMB2, PKD2, APOL6, H3-3B, FCGRT, FBP1, HSPA1A, EIF5, PIK3CD, POLR2H, PIM1, TTC7A, RBMS1, FAM20C, APOC2, QPCT, ZYX, ARHGAP27, UCHL1, ID3, RDH11, ADCY3, KIFC2, SH3BGRL3, SCAF11, DTNA, ARRB1, BCL2A1, AKNA, TBC1D12, RGCC, POLDIP3, PLBD2, ZFAND2B, NME2, DNAJA1, LSM10, P2RY6, NPC1, CYB561A3, AKAP10, NDUFS3, STK10, TNS3, EIF4A3, CHIT1, STX3, SAMD9L, GALC, ETV3, TSPAN4, IKBKB, AXL, DCAF5, PILRB, MYO9B, SLC6A6, RMDN3, FAR1, PPP1R12C, BCAT2, LGALS3BP, IRF7, PDE4DIP, CCNL1, S100A6, MROH1, CLK1, HEXIM1, SLC49A3, GPX4, ZC3H4, CYP1B1, P2RX7, SAT1, PLCB3, TMUB2, SLC20A1, FDX1, ANXA5, CKS2, ABHD2, PLA2G15, MAPK13, ZNF385A, SLC31A2, ITPRIPL2, AHRR, HSP90AA1, ILF3, FGFR1OP2, CCL5, SLC27A3, ARHGAP9, CDIP1, YTHDC2, SERPINB9, TENT2, DMTF1, USP4, NUDC, ACP5, PNN, PTGDS, LDLR, CKB, SYNE3, RHOB, MGAT4A, C1QA, PHACTR4, IL17RA, ARL4C, CREM, CD40, UPK3BL1, PLOD3, STX11, LMNA, GGA3, G6PC3, PDE4D, APOC1, DNAJB4, ETS2, EHBP1L1, DYSF, HSP90AB1, HSPA1B, KCNMA1, DDIT4, CRLF3, SLC29A1, CSRNP1, SLC7A11, CREBRF, C1RL, YBX3, ARGLU1, WARS1, SIN3B, TRPM7, ARHGAP30, RAB3IL1, HTT, DGLUCY, FOLR2, SH3BP2, PPP1R10, GGA2, TRIB1, ADAMTSL4, AP5Z1, VMP1, SP100, ZEB2, IFRD1, GMIP, ACTG1, PRPF40A, OLR1, DOCK2, NR4A1, HSD17B14, KLHL15, SLC2A9, USP36, FOSL2, CLCN7, NEU1, CD81, BRD2, STARD13, EGR1, PCED1A, BASP1, CBLB, FABP5, ARMH3, KLF6, FER, AHNAK, TSPYL2, ATF6B, ACO1, ARF4, TUT7, FCER1G, CLTA, GRIPAP1, DYNC1LI2, HK3, ZFC3H1, ZNF331, NEU3, SELENOP, NR4A3, CIRBP, PARVG, CCDC93, ABL2, DISC1, SRSF7, CYTH4, PNRC1, HDGFL2, SCN9A, WDFY4, LPAR6, TREM2, CCDC88B, STEAP3, TNFAIP2, PIK3R1, EGR2, AFDN, CTSB, CD74, TSC22D2, CORO7, SCD, H2AX, DDIT3, PFKFB3, NPL, DCTN1, CERT1, MRC1, SDC3, TACC1, SCARF1, ACE, JUND, HERPUD1, N4BP2L2, OSM, LGALS1, GTF3C3, KSR1, LAPTM5, CD14, PCSK5, GTF2B, COL6A1, SRSF2, NDRG1, EIF3A, RELT, ARID5B, PPP6R2, SART3, ABCD1, SLC26A11, CR1, CFLAR, SIGLEC15, ATG16L2, NCS1, RNF213, PMAIP1, TIPARP, WASHC1, RASGEF1B, CEMIP2, KLF2, TMSB4X, RAP2B, ABCD4, GPATCH2L, HSPA6, TTYH3, H2BC21, GADD45B, RABGAP1, SRSF5, RBM33, SNRNP70, LGMN, SP140L, PARP12, WDR81, ARSA, SNX5, SLC22A15, TBC1D9B, FGL2, IRAK1, ALOX5, PTMS, IER2, SEMA6B, WDFY2, FOSB, CLEC2D, MAP7D1, S100A10, RIN2, CPM, MITD1, RSRP1, AP1B1, NFKBIZ, PPIF, TMEM86A, NCOR2, GABARAPL1, UBE2S, CLCN5

Column: 12974_2024_3037_MOESM4_ESM.xlsx-2D_DEGs_per_cluster-gene
Genes (803): TGIF1, TMED4, FOSL2, FAM20C, ITPRIPL2, SDC3, ILF3, MAP7D1, NCF4, UBR4, PLCB2, CH25H, TACC1, RENBP, GALC, VPS53, USP4, PPIF, G6PD, ANTXR2, GTF2B, UBE2J1, NUDC, SLTM, THBD, TENT2, GDF15, SCAF11, PHLDA1, FTH1, GLRX, ARHGAP25, IRF7, PLD3, TTC7A, VIM, UCHL1, SREBF1, CKB, IKBKG, MRC1, HES4, CHID1, IKBKE, SIGLEC15, H3-3B, HERPUD1, RHOB, TNFRSF14, INSIG1, STX7, WASHC1, FUS, MROH1, PKD2, MAFK, TMC8, MINK1, MPDU1, USP36, PIK3CD, CDKN1A, STOM, SVIL, SLC2A9, SKIL, PLA2G15, COXFA4L3, ABHD2, CKS2, STING1, IKBKB, SLC31A2, MAFG, FASN, BCAP31, KIFC2, DHCR24, VPS4B, CD200R1, ACAP3, GGA3, PNRC1, C1RL, OAS3, PPP1R15A, TUT7, TMEM175, C1orf21, CIMAP1B, UGP2, TMEM86A, TMSB4X, G0S2, GZF1, IL3RA, SPN, TNFSF9, FER, SERTAD1, PLBD2, ARFGAP2, PNISR, SLC5A3, EPHX1, CD163, RDH11, ELAC2, ATG16L2, SLC26A11, CD9, HTT, RGCC, PARVG, CEPT1, ARHGAP15, CDK5RAP3, CYP1B1, CREBRF, GAA, GM2A, PTMS, LIMK1, HMOX1, ARMH3, CIITA, SAMD9L, CD163L1, CPM, SPP1, CD109, SRGN, ACTB, PARP9, ATF3, OAS2, KDM5D, TRIB1, RBMS1, CREB5, APAF1, KLF10, FNDC3B, CSTB, CIRSR, DGLUCY, DNMT1, PFKFB3, CELF1, MAPK1, GIT2, NEMF, BASP1, AP1B1, DNAJC5, CHIT1, SLC6A6, IFI27, ETF1, ADM, C1S, SLC38A6, SNX5, NOTCH2NLC, CTSH, AXL, ZFAND2B, NXF1, AFDN, NCOR2, RBM39, CERT1, ZYX, FES, ARSA, PTPRE, TMEM138, MAFF, SF3B1, ARHGAP9, WARS1, FGR, LGALS3, HSF4, HK3, DNMT3A, CXCL5, RNF213, UAP1L1, ZNF385A, TRPS1, PPP1R15B, SOD2, ATP6AP1, GADD45B, PYGL, WASHC2A, FGD2, COL6A1, IFIH1, CD55, NPL, APBB3, HSD17B14, SELENOK, MYO15B, SRSF7, FCER1G, P2RY6, JUN, CD63, FCGRT, MYO9B, KCTD7, WHRN, DOCK2, NFKBID, PRSS36, CEBPB, KLF6, DNAJB4, WNK1, CDC42SE1, BOD1L1, RBP1, VPS8, S100A11, SKI, NOTCH2, CIRBP, MIDEAS, NAGK, TOB1, IER3, MCL1, TRPM2, DCAF5, LSM10, ACP5, RGL1, ARHGAP27, CHI3L1, OSBPL8, DUSP1, LSP1, CRIM1, CDIP1, ZNF580, SAT1, RBM5, LGMN, STX11, ANXA5, MERTK, CXCL2, EHBP1L1, MBD2, KLF4, CYP27A1, IGFBP4, FTL, CD93, GABARAPL1, ZNF516, DPP4, ARHGAP26, GPX4, AKAP10, SLC49A3, STAT6, RABGAP1, CITED2, GGA1, TREM2, CXCL8, C12orf57, SNRNP70, APOC1, RAB3IL1, EMILIN2, NDRG1, MXD1, DENND4B, BCL2A1, IER2, IFRD1, ARRB1, NKTR, QSOX1, LGALS3BP, RBM33, MMP19, LFNG, COG4, SGK1, SMPDL3A, NISCH, SKAP2, CLCN7, RRP12, FAR1, SLC12A7, CXCR4, EXOC3, TRPM7, YTHDC2, IRS2, DMXL2, AFF4, TRAM1, RABGAP1L, USP32, MAP1LC3B, TSPYL2, SCRIB, TRIP6, KDM2B, TSPAN33, QPRT, TNFAIP2, CORO7, PER1, GNAQ, LILRB5, LAPTM5, AGTPBP1, S100A9, HBP1, FN1, INPP5B, WIPF1, RIN2, SLC20A1, SP100, MEF2D, SLC22A15, ARF4, CD46, TNRC18, CR1, EIF5, PLAUR, IFI44, NR4A1, ZBTB10, DTX3L, LITAF, PRMT9, RAB32, IL17RA, AHRR, PLCB3, XAF1, CNDP2, ITPKB, TBC1D12, SDCCAG8, EPS15, FOS, DTNA, CAPG, AEN, MGAT4A, BTG1, G6PC3, TMX4, COL6A2, GTF3C3, NME2, PRDM1, ANXA2, IRGQ, TNIK, IL4I1, SENP3, SPG7, TEC, CTSB, KDM6B, PARP12, MKNK1, LY96, STARD13, ATF6B, EGR1, H2BC21, ZNF331, SGK3, PPP1R10, ARHGAP30, CCNL2, ZBED1, AMBRA1, JUNB, DEF6, ATF6, NABP1, MAPK13, SH3BP2, CBS, RASGEF1B, FOLR2, ABCD4, TBC1D14, NLK, MREG, LAMB2, KSR1, HOMER3, PIM1, PMAIP1, FGD3, ADAP1, PLEC, NAGPA, ACO1, MARCKS, NR4A2, MX1, DCTN1, SEMA6B, CD14, CSF1, S100A10, IRAK1, CSRNP1, TNF, SCN9A, PARP14, LYZ, CCNL1, KLHL15, AKNA, PCED1A, YBX3, ADAMTSL4, DYNC1LI2, EIF4A3, TP53INP2, SLC28A3, ETV3, ARID5B, PHYKPL, OAZ2, NR1H3, CYTH1, DNAJA4, CREM, TNS3, NFIL3, DCSTAMP, PNPLA6, NFKBIZ, CCDC93, TRA2B, MLLT1, DNM1, SRSF5, HSPA6, CYTH4, PIK3R6, CTNS, PTGDS, FGL2, APOE, SAFB, FGFR1OP2, PILRB, TSPAN4, PLK2, ZFC3H1, CTSD, HDGFL2, IL18BP, PMP22, SOCS3, SP140L, MYADM, LRPAP1, ADCY3, RSAD2, CD74, HSPA1A, TMEM150B, RAP2B, IFFO1, SLC31A1, WDR6, UBE2S, VMP1, RGS2, SLC29A3, LGALS1, VPS35L, PPP6R2, SELENOP, ARGLU1, FLNA, PDE4D, ANKRD13D, LTA4H, MYO18A, UBTF, NUCB1, HSP90AA1, OLR1, ARHGEF10L, PLOD3, TMUB2, C2, STK10, TFRC, ADCY7, ACTN4, PKM, DNAJA1, CD83, TTYH3, POLDIP3, VPS13B, DDIT3, CD40, P2RY11, P2RY8, PLPP3, DNAJB1, FOSB, SQSTM1, HEXIM1, PLK3, GPR183, H2AX, CCRL2, SCARF1, CREBZF, CHMP1B, CD81, MDM4, WSB1, WDR74, RELT, ZC3H4, DMTF1, DDX60L, NRP2, STX5, PARP10, SGSH, CORO1A, IFI44L, LRP1, NADK, BLNK, AHNAK, RSRP1, SPIN1, CFLAR, RMDN3, IL1B, PBX3, SLC27A3, MOAP1, SETDB2, NEU3, ZEB2, PRDX1, GLA, TBC1D9B, ITGAX, APOBR, UPK3BL1, CCDC88B, STAB1, FNBP1, OSM, HSPA8, LRCH4, CORO1C, QPCT, POLR2A, CXCL16, S100A6, GAS6, ABHD17A, ARMCX1, PPDPF, SIGLEC1, PNN, PHACTR4, APOC2, NT5C2, ARL4C, DDX3X, DENND3, ABL2, LIPA, BRD2, POLG2, GPATCH2L, APOL6, WDFY4, RBM14, SERPINB9, LPAR6, TCIRG1, KDM5C, NCS1, CGAS, MEPCE, SYNE3, MCOLN1, ALOX5, SCO2, TRIM22, EPC2, DDIT4, ACTG1, ACAA1, HSD3B7, ABCD1, WDR81, SCD, LGALS8, GGA2, CCL4, LENG8, CRIP1, SRSF2, B4GALT5, EGR2, OSCAR, C1QA, TRAPPC9, SPARC, PDE4DIP, NAA10, HES1, PCK2, SART3, FDX1, CYB561A3, IER5, KCNMA1, CHKA, HBEGF, CD300LF, MITD1, CARD8, MIDN, C2CD2L, RASSF4, BTG2, CCL5, AP5Z1, NDUFV2, NEU1, ABCA1, DUSP22, BIRC7, STX3, ZNF589, TMEM106A, ID3, USF2, CTSL, MPHOSPH6, CHST11, DOCK5, CD52, CLCN5, IRF8, PCSK6, MOV10, LDLR, ZSWIM8, CRLF3, EGR3, SLC38A2, YBX1, EEPD1, RNF135, SGTB, ANXA11, CLTA, MLKL, FABP5, BHLHE40, ZFP36, HSP90AB1, MYLIP, AMDHD2, KLF2, NPHP3, UPP1, IQCN, CCNQ, WDFY2, PNP, ID2, PDGFB, PLTP, NFX1, PSTPIP2, RCAN1, EHMT1, BCL2L2, CEMIP2, SIN3B, NDUFS3, GMIP, STX16, SLC29A1, SEMA4A, RALA, PHACTR1, PPP1R12C, SRD5A3, IFIT3, SLC36A1, LUC7L3, FSCN1, SLC7A11, PIK3R1, GAK, NAMPT, SLC25A24, ACE, DYSF, H3-3A, LUC7L, ALDH16A1, DDX46, MMP2, DDX3Y, RCN3, N4BP2L2, SRA1, CCL3, ARHGAP4, CST3, RELCH, DISC1, SH3BGRL3, ATP6V1B2, JUND, CBLB, SLC38A7, BCAT2, PLSCR1, CLK1, RBM6, TNK2, PCSK5, SAFB2, BCAT1, BCL2L1, SNX29, DCAF8, SERPINA1, ABCC1, ACOT7, ATP13A1, DAGLB, CLEC2D, NPC1, MAF, IFIT1, LMNA, STEAP3, FAM53C, MAP3K8, FMN1, EIF3A, RUNX1, ATP6V1A, RAB18, OAZ1, BLOC1S6, ZRANB2, CFD, ARHGEF1, BTBD19, TSC22D2, P2RX7, SYNRG, HSPA1B, INTS6, PSAP, ANKRD12, POLR2J3, FBP1, ABCC5, ETS2, POLR2H, RREB1, TIPARP, FUCA1, NQO1, VAC14, GRIPAP1, NR4A3, HEBP1, UBC
